Paper: PMC4143559
Source: Rummagene, which extracts columns of genes from supplementary tables. Genes are given as human symbols even where the study used another organism, and not in the table's order.

Column: 12864_2014_6366_MOESM9_ESM.xlsx-Sheet1-Name
Caption: standard names from SGD. Accessions for H. sapiens sequences are given in Additional file **9**  Additional file 9: Table S3: Sequence accessions for phylogenies. RefSeq and UniProt protein sequence accessions for the H. sapiens and D. melanogaster sequences, referred to by gene name in the phylogenies. (XLSX 13 KB)
Genes (41): BRSK1, CDK10, CDK11A, CDK11B, CDK13, CDK19, CDK2, CDK3, CDK4, CDK5, CDK6, CDK7, CDK8, CDK9, MAP3K1, MAP3K2, MAP3K3, MAP3K4, MAP3K5, MAP3K6, MAP3K7, MAPK1, MAPK10, MAPK15, MAPK3, MAPK7, MAPK8, MAPK9, MTOR, NLK, PDK1, PRKAA1, PRKAA2, PRKG1, PRKG2, RPS6KA1, RPS6KA2, RPS6KA3, RPS6KA4, RPS6KA5, RPS6KA6
